Paper: PMC8898804
Source: Rummagene, which extracts columns of genes from supplementary tables. Genes are given as human symbols even where the study used another organism, and not in the table's order.

Column: ECAM2022-7053613.nxml--Gene
Caption: indicates the larger the connection score between nodes. The basic information is shown in **Table 2**  The core target topological parameters of HLXLD in the treatment of psoriasisAKT1TNFIL6TP53VEGFAJUNCASP3IL1BSTAT3PTGS2HIF1AEGFMYCEGFRMMP9PPARG
Genes (16): IL1B, MYC, HIF1A, STAT3, CASP3, TP53, PPARG, TNF, AKT1, MMP9, VEGFA, EGFR, IL6, PTGS2, EGF, JUN
